Source: Rummagene, which extracts columns of genes from supplementary tables. Genes are given as human symbols even where the study used another organism, and not in the table's order.

Genes (81): PTPN2, CYP2A13, ALDH2, PGR, BACE1, PIK3CB, IDO1, HSD17B3, SLC22A6, FFAR1, RXRA, ALOX12, PTPRS, PGD, CDK1, ADORA2A, AHR, ADK, ADRA2C, ABCG2, SIGMAR1, CES1, PTGES, MIF, TUBB3, CHRM1, HTR2C, NQO2, GLI1, CDK6, GSK3B, FDPS, MTNR1A, AR, DRD3, GPER1, ADRA2A, CA4, CHRM4, PDE5A, CNR1, GBA2, CA5A, POLA1, NR1H4, SHBG, HSD11B2, CDA, KIT, MTNR1B, DAO, CNR2, POLB, NR3C2, NOX4, ERBB2, DYRK1A, PIK3CA, FFAR4, ALOX15, TAAR1, FABP5, BCHE, CACNA1C, MAOB, NR3C1, ADRB1, CA5B, SLCO1B3, CES2, SLCO1B1, THRB, DNMT1, ABCB1, TRPV1, TOP1, HTR1E, THRA, CYP2D6, GABRR1, DRD5
Column: mmc1.docx-1-Huoxiang_Zhengqi_capsules_2

Paper: PMC8737404
